Paper: PMC11783290
Gene lists read by software from the paper's tables and supplementary files (Rummagene). Names were converted to human gene symbols, whatever the organism studied; row order is not kept.

Column: oyae034.nxml-Table_1-Genetic_alteration
Genes (10): ATP7B, CDKN2A, CDKN2B, CTNNB1, FANCA, GNAS, LRP1B, ROS1, SMARCA4, TSC1
